Paper: PMC5573403
Source: Rummagene, which extracts columns of genes from supplementary tables. Genes are given as human symbols even where the study used another organism, and not in the table's order.

Column: 41598_2017_Article_9865.nxml--Name
Caption: ABI 7500 Real-time PCR system (Applied Biosystems). Primers sequences used are provided in Table **3**  Primer sequences for PCR assayACTBSOCS1SOCS2SOCS3SOCS4SOCS5SOCS6SOCS7CishPCNACCND1BaxBcl2
Genes (8): PCNA, SOCS1, SOCS2, SOCS3, SOCS4, SOCS5, SOCS6, SOCS7

Column: 41598_2017_Article_9865.nxml--Symbol
Caption: ABI 7500 Real-time PCR system (Applied Biosystems). Primers sequences used are provided in Table **3**  Primer sequences for PCR assayACTBSOCS1SOCS2SOCS3SOCS4SOCS5SOCS6SOCS7CishPCNACCND1BaxBcl2
Genes (10): ACTB, CCND1, PCNA, SOCS1, SOCS2, SOCS3, SOCS4, SOCS5, SOCS6, SOCS7
